Paper: PMC5846633
Gene lists read by software from the paper's tables and supplementary files (Rummagene). Names were converted to human gene symbols, whatever the organism studied; row order is not kept.

Column: ijmm-41-05-2687.nxml--Unnamed_1
Caption: affected in CpG islands, 751 genes affected in CpG shores; FDR<0.1, |logFC|>1; Fig. 5E–H; **Table III**  DMRs between fibroblast groupsSymbolACTA2HSPB3NR4A1FGFBP2ACMSDNEIL1MARK2RSPH9UCN2
Genes (9): HAS1, HOXA5, KRT18, FAM162B, RAP1GAP, MFAP5, SCRG1, KRT81, LCE2A

Column: ijmm-41-05-2687.nxml--Unnamed_2
Caption: affected in CpG islands, 751 genes affected in CpG shores; FDR<0.1, |logFC|>1; Fig. 5E–H; **Table III**  DMRs between fibroblast groupsSymbolACTA2HSPB3NR4A1FGFBP2ACMSDNEIL1MARK2RSPH9UCN2
Genes (9): ACMSD, HSPB3, FGFBP2, NEIL1, UCN2, RSPH9, NR4A1, MARK2, ACTA2
